Paper: PMC8351778
Source: Rummagene, which extracts columns of genes from supplementary tables. Genes are given as human symbols even where the study used another organism, and not in the table's order.

Column: nihpp-2021.07.30.454526v1.nxml--Gene
Caption: know how many autoAgs possibly exist. A total of 751 potential autoAgs were identified (**Table 1**)  Autoantigens identified by DS-affinity and their alterations in SARS-CoV-2 infectionHS-SultanA2MAARSACLYACTA1ACTA2ACTBACTBL2ACTBL3ACTC1ACTG1ACTN1ACTN4ACTR2ACTR3ADSS2AFPAGRNAHCYAHNAKAHSA1AHSGAKR1B1ALBALDH18A1ALDH1A1ALDH2ALDH3A1ALDOAALDOCALPPANP32AANP32BANP32CANP32EANXA2ANXA2P2ANXA3ANXA4ANXA5ANXA6AP1B1AP3B1AP3B2AP3D1APEHAPEX1API5APOA1APODARF1ARHGAP1ARHGDIAARHGDIBARPC2ASMTLASNSASPHATICATP2A2ATP5F1BATXN10BASP1BCAT1BCCIPBGNBRIX1BSGBTF3BZW1BZW2C1QBPCALD1CALM1CALM2CALM3CALRCALUCAND1CANXCAP1CAPN1CAPN2CAPNS1CAPRIN1CAPZA1CAPZBCAVIN1CBX1CBX3CCDC6CCT2CCT3CCT4CCT5CCT6ACCT7CCT8CD248CDC37CDK11ACEBPZCFL1CKAP4CKBCLIC1CLIC4CLTCCLTCL1CLUHCMPK1CNDP2CNPY2COL12A1COL1A1COL1A2COL2A1COL3A1COL5A1COL6A1COL6A2COL6A3COPACOPB1COPB2COPDCOPG1COPZ1CORO1ACORO1CCPNE1CPNE3CRKCRTAPCSCSKCSNK2A1CSPG4CTCFLCTR9CTSBCTSDCUTADAP3DARSDBN1DCAF1DCKDCNDCTN1DCTN2DCTPP1DDB1DDX17DDX18DDX21DDX27DDX30DDX39ADDX39BDDX5DDX9DEKDHX15DHX36DIABLODKC1DLDDLSTDNAJB11DNAJC8DNPH1DPP3DPYSL2DRG1DUTDYNC1H1DYNC1I2EBP2ECH1EEF1A1EEF1A2EEF1B2EEF1DEEF1GEEF2EFTUD2EHD2EIF2AEIF3AEIF3BEIF3CEIF3CLEIF3EEIF3FEIF3GEIF3IEIF3LEIF4A1EIF4A3EIF4G1EIF4G2EIF5EIF5AEIF5A2EIF5BEIF6ELAVL1ELOBEMG1ENO1ENO2ENOPH1EPHX1ERO1AERP44ESYT1ETF1EWSR1EZRFAF1FARSBFASNFBLN1FDPSFEN1FERMT3FKBP10FKBP4FKBP5FKBP9FLNAFLNBFLNCFN1FSTL1FTH1FUBP1G6PDGANABGAPDHGAR1GARSGARTGBE1GCLCGDI1GDI2GGCTGLO1GLRX3GLUD1GMFBGPALPP1GPC1GPIGRWD1GSNGSPT1GSSGSTP1GTF2IH1-1H1F0H2AFVH2AFYH2AFY2HADHAHARSHDGFHDLBPHEATR1HEBP2HEXBHIST1H1BHIST1H1CHIST1H2A AHIST1H2ABHIST1H2BAHIST1H2BBHIST1H2BLHIST2H2BEHIST2H3AHIST3H3HIST4H4HMGB1HMGCS1HMGN1HNRNPA1HNRNPA2 B1HNRNPA3HNRNPABHNRNPCHNRNPCL1HNRNPDHNRNPDLHNRNPFHNRNPH1HNRNPH3HNRNPKHNRNPMHNRNPQHNRNPRHNRNPUHNRNPUL1HNRNPUL 2HPRT1HSP70BHSP90AA1HSP90AA2HSP90AB1HSP90B1HSPA1AHSPA1LHSPA2HSPA4HSPA5HSPA8HSPA9HSPB1HSPBP1HSPD1HSPG2HSPH1HTATSF1HYOU1IDEIDH3AIGBP1IL18ILF2ILF3IMPDH2IPO5IPO7IQGAP1IRGQITGB1IWS1KARSKHSRPKPNA2KPNA3KPNB1KRR1KTN1KYNULAMB1LAMC1LAMP2LARSLDHALDHBLEO1LGALS1LMNALMNB1LMNB2LRPPRCLSM2LSM6LSM8MAGOHBMANBAMAP1BMAPRE1MARCKSMARSMCM2MCM3MCM4MCM5MCM6MDH1MDH2ME2MOV10MRPL1MRPL13MRPL15MRPL17MRPL18MRPL19MRPL2MRPL23MRPL37MRPL38MRPL39MRPL45MRPL49MRPS22MRPS23MRPS27MRPS28MRPS30MRPS34MRPS9MSNMVPMXRA5MYBBP1AMYG1MYH10MYH9MYL6MYLKMYO1CMZB1NAA15NAA25NACANAP1L1NAP1L4NARSNASPNCLNESNEU1NEXNNFU1NME1NME2NMT1NMT2NOC2LNOLC1NOP2NPEPPSNPM1NRCAMNSFL1CNUDCNUDT21NUDT3NUDT5NUMA1OLA1OTUB1P3H1P3H3P3H4P4HA2P4HBPA2G4PABPC1PABPC3PABPC4PAF1PAFAH1B2PAFAH1B3PAICSPARP1PARVAPCNAPDCD10PDIA3PDIA4PDIA6PELP1PES1PFASPFDN2PFDN3PFKPPFN1PFN2PGAM1PGAM2PGDPGLSPHGDHPLA2G4APLCG2PLD3PLECPLOD1PLOD3PLS1PLS2PLS3PMPCBPOP1PORPPA1PPATPPIBPPM1GPPP1R7PPP2R1APRDX1PRDX3PRDX4PRKAR2APRKCDBPPRKCSHPRKDCPRMT1PRPF8PRPSAP2PSAPPSAT1PSMA1PSMA2PSMA3PSMA4PSMA5PSMA6PSMA7PSMA8PSMB1PSMB3PSMB4PSMB6PSMB7PSMB8PSMB9PSMC1PSMC3PSMD1PSMD11PSMD12PSMD13PSMD14PSMD3PSMD6PSMD7PSME1PSME2PSME3PSPHPTBP1PTBP3PTCD3PTGES3PTMAPTPN6PUF60PUM1PURAPUS1PZPQARSRAB1ARAB7ARAD23ARAD23BRALYRANBP1RANBP6RANGAP1RARSRBBP4RBBP7RBM3RBM8ARBMXL2RCN3RDXRMI2RNPE [...]
Genes (700): A2M, AARS1, ACLY, ACTA1, ACTA2, ACTB, ACTBL2, ACTC1, ACTG1, ACTN4, ACTR2, ACTR3, ADSS2, AFP, AGRN, AHCY, AHNAK, AHSA1, AHSG, AKR1B1, ALB, ALDH18A1, ALDH1A1, ALDH2, ALDH3A1, ALDOA, ALDOC, ALPP, ANP32E, ANXA2, ANXA3, ANXA4, ANXA5, ANXA6, AP1B1, AP3B1, AP3B2, AP3D1, APEH, APEX1, API5, APOA1, APOD, ARCN1, ARF1, ARHGAP1, ARHGDIA, ARHGDIB, ARPC2, ASMTL, ASNS, ASPH, ATIC, ATP2A2, ATP5F1B, ATXN10, BASP1, BCAT1, BCCIP, BGN, BRIX1, BSG, BTF3, BZW1, BZW2, CALD1, CALM1, CALM2, CALM3, CALU, CAND1, CANX, CAP1, CAPN1, CAPN2, CAPNS1, CAPRIN1, CAPZA1, CAPZB, CAVIN1, CAVIN3, CBX1, CBX3, CCDC6, CCT2, CCT3, CCT4, CCT5, CCT6A, CCT7, CCT8, CD248, CDC37, CDK11A, CEBPZ, CFL1, CKAP4, CKB, CLIC1, CLIC4, CLTC, CLTCL1, CLUH, CMPK1, CNDP2, CNPY2, COL12A1, COL1A1, COL1A2, COL2A1, COL3A1, COL5A1, COL6A1, COL6A2, COL6A3, COPA, COPB1, COPB2, COPG1, COPZ1, CORO1A, CORO1C, CPNE1, CPNE3, CRK, CRTAP, CS, CSE1L, CSK, CSNK2A1, CSPG4, CTCFL, CTR9, CTSB, CTSD, CUTA, DAP3, DARS1, DBN1, DCAF1, DCK, DCN, DCTN1, DCTN2, DCTPP1, DDB1, DDX17, DDX18, DDX21, DDX27, DDX39A, DDX39B, DDX5, DEK, DHX15, DHX30, DHX36, DHX9, DIABLO, DKC1, DLD, DLST, DNAJB11, DNAJC8, DNPH1, DPP3, DPYSL2, DRG1, DUT, DYNC1H1, DYNC1I2, EBNA1BP2, ECH1, EEF1A1, EEF1A2, EEF1B2, EEF1D, EEF1G, EEF2, EFTUD2, EHD2, EIF2A, EIF3A, EIF3B, EIF3C, EIF3CL, EIF3E, EIF3F, EIF3G, EIF3I, EIF3L, EIF4A1, EIF4A3, EIF4G1, EIF4G2, EIF5, EIF5A, EIF5A2, EIF5B, EIF6, ELAVL1, ELOB, EMG1, ENO1, ENO2, ENOPH1, EPHX1, ERO1A, ERP44, ESYT1, ETF1, EWSR1, EZR, FAF1, FARSB, FASN, FBLN1, FDPS, FEN1, FERMT3, FKBP10, FKBP4, FKBP5, FKBP9, FLNA, FLNB, FLNC, FN1, FSTL1, FTH1, FUBP1, G6PD, GANAB, GAPDH, GAR1, GART, GBE1, GCLC, GDI1, GDI2, GGCT, GLO1, GLRX3, GLUD1, GMFB, GPALPP1, GPC1, GPI, GRWD1, GSN, GSPT1, GSS, GSTP1, GTF2I, H1-0, H1-1, H1-5, H2AC4, H2AZ2, H2BC1, H2BC13, H2BC21, H2BC3, H3-4, H3C15, HADHA, HARS1, HDGF, HDLBP, HEATR1, HEBP2, HEXB, HMGB1, HMGCS1, HMGN1, HNRNPA1, HNRNPA3, HNRNPAB, HNRNPC, HNRNPD, HNRNPDL, HNRNPF, HNRNPH1, HNRNPH3, HNRNPK, HNRNPM, HNRNPR, HNRNPUL1, HPRT1, HSPA1A, HSPA1L, HSPA2, HSPA4, HSPA8, HSPA9, HSPB1, HSPBP1, HSPD1, HSPG2, HSPH1, HTATSF1, HYOU1, IDE, IDH3A, IGBP1, IL18, ILF2, ILF3, IMPDH2, IPO5, IPO7, IQGAP1, IRGQ, ITGB1, IWS1, KARS1, KHSRP, KPNA2, KPNA3, KRR1, KTN1, KYNU, LAMB1, LAMC1, LAMP2, LARS1, LCP1, LDHA, LDHB, LEO1, LGALS1, LMNA, LMNB1, LMNB2, LRPPRC, LSM2, LSM6, LSM8, MACROH2A1, MACROH2A2, MAGOHB, MANBA, MAP1B, MAPRE1, MARCKS, MCM2, MCM3, MCM4, MCM5, MCM6, MDH1, MDH2, ME2, MOV10, MRPL1, MRPL13, MRPL15, MRPL17, MRPL18, MRPL19, MRPL2, MRPL23, MRPL37, MRPL38, MRPL39, MRPL45, MRPL49, MRPS22, MRPS23, MRPS27, MRPS28, MRPS30, MRPS34, MRPS9, MSN, MVP, MXRA5, MYBBP1A, MYG1, MYH10, MYH9, MYL6, MYLK, MYO1C, MZB1, NAA15, NAA25, NACA, NAP1L1, NAP1L4, NARS1, NASP, NES, NEU1, NEXN, NFU1, NME1, NME2, NMT1, NMT2, NOC2L, NOLC1, NOP2, NPEPPS, NRCAM, NSFL1C, NUDC, NUDT21, NUDT3, NUDT5, NUMA1, OLA1, OTUB1, P3H1, P3H3, P3H4, P4HA2, PA2G4, PABPC1, PABPC3, PABPC4, PAF1, PAFAH1B2, PAFAH1B3, PAICS, PARP1, PARVA, PDCD10, PDIA3, PELP1, PES1, PFAS, PFDN2, PFKP, PFN1, PFN2, PGAM1, PGAM2, PGD, PGLS, PHGDH, PLA2G4A, PLCG2, PLD3, PLEC, PLOD1, PLOD3, PLS1, PLS3, PMPCB, POP1, POR, PPA1, PPAT, PPIB, PPM1G, PPP1R7, PPP2R1A, PRDX1, PRDX3, PRDX4, PRKAR2A, PRKCSH, PRKDC, PRPF8, PRPSAP2, PSAP, PSAT1, PSMA1, PSMA2, PSMA3, PSMA4, PSMA5, PSMA6, PSMA7, PSMA8, PSMB1, PSMB3, PSMB4, PSMB6, PSMB7, PSMB8, PSMB9, PSMC1, PSMC3, PSMD1, PSMD11, PSMD12, PSMD13, PSMD14, PSMD3, PSMD6, PSMD7, PSME1, PSME2, PSME3, PSPH, PTBP1, PTBP3, PTCD3, PTGES3, PTMA, PTPN6, PUF60, PUM1, PURA, PUS1, PZP, RAB1A, RAB7A, RAD23A, RAD23B, RALY, RANBP1, RANBP6, RANGAP1, RARS1, RBBP4, RBBP7, RBM3, RBM8A, RBMXL2, RCN3, RDX, RMI2, RNPEP, RNPS1, RO60, RPA3, RPF2, RPL10A, RPL11, RPL12, RPL15, RPL18, RPL22, RPL23A, RPL26L1, RPL3, RPL31, RPL35A, RPL4, RPL5, RPL6, RPL7, RPL7A, RPL8, RPLP0, RPLP1, RPLP2, RPS15A, RPS18, RPS19, RPS2, RPS25, RPS27A, RPS3, RPS3A, RPS4X, RPS6, RPS7, RPS8, RPS9, RPSA, RRBP1, RRP12, RRP9, RRS1, RSL1D1, RUVBL1, RUVBL2, SAE1, SEPHS1, SEPTIN11, SEPTIN7, SERPINB1, SERPINB6, SERPINB9, SERPINC1, SERPINE1, SERPINH1, SF3A1, SF3B1, SFN, SFPQ, SGTA, SH3BGRL3, SHMT1, SHMT2, SKP1, SLC1A5, SLC2A1, SLC3A2, SLIRP, SMS, SND1, SNRNP200, SNRNP70, SNRPA, SNRPA1, SNRPB, SNRPD1, SNRPD2, SNRPD3, SNRPE, SNRPG, SOD1, SPTAN1, SPTBN1, SRM, SRP14, SRP68, SRP72, SRP9, SRRT, SRSF1, SRSF11, SRSF2, SRSF3, SRSF4, SRSF5, SRSF6, SRSF7, SRSF8, SSBP1, SSRP1, ST13, STIP1, STRBP, SUB1, SUGT1, SUMO1, SUPT16H, SUPT5H, SWAP70, TALDO1, TBCA, TCL1A, TCP1, TEX10, TFG, TGM2, THBS1, TLN1, TLN2, TNC, TNPO1, TOP1, TP53I3, TPD52L2, TPI1, TPM2, TPP1, TPP2, TPR, TPT1, TRIM21, TSN, TTLL12, TTLL3, TUBA3C, TUBA4A, TUBB, TUBB1, TUBB4A, TUBB4B, TXN, TXNDC17, TXNDC5, TXNL1, TXNRD1, U2AF2, UBA2, UBA6, UBE2K, UBTF, UCHL1, UGDH, UGGT1, UPF1, USP5, USP7, USP9X, VARS1, VASN, VAT1, VBP1, VCL, VPS35, WARS1, WDR18, XPNPEP1, XPO1, XPOT, YARS1, YBX1, YBX3, YWHAH, YWHAQ, ZPR1

Column: media-1.xlsx-GeneLists-Symbol
Caption: 751-member master autoantigen-ome are found to be affected in SARS-CoV-2 infection (Table 1 and **Supplemental Table 1**)
Genes (747): A2M, AARS1, ACLY, ACTA1, ACTA2, ACTB, ACTBL2, ACTC1, ACTG1, ACTN1, ACTN4, ACTR2, ACTR3, ADSS2, AFP, AGRN, AHCY, AHNAK, AHSA1, AHSG, AKR1B1, ALB, ALDH18A1, ALDH1A1, ALDH2, ALDH3A1, ALDOA, ALDOC, ALPP, ANP32A, ANP32B, ANP32E, ANXA2, ANXA3, ANXA4, ANXA5, ANXA6, AP1B1, AP3B1, AP3B2, AP3D1, APEH, APEX1, API5, APOA1, APOD, ARCN1, ARF1, ARHGAP1, ARHGDIA, ARHGDIB, ARPC2, ASMTL, ASNS, ASPH, ATIC, ATP2A2, ATP5F1B, ATXN10, BASP1, BCAT1, BCCIP, BGN, BRIX1, BSG, BTF3, BZW1, BZW2, C1QBP, CALD1, CALM1, CALM2, CALM3, CALR, CALU, CAND1, CANX, CAP1, CAPN1, CAPN2, CAPNS1, CAPRIN1, CAPZA1, CAPZB, CAVIN1, CAVIN3, CBX1, CBX3, CCDC6, CCT2, CCT3, CCT4, CCT5, CCT6A, CCT7, CCT8, CD248, CDC37, CDK11A, CEBPZ, CFL1, CKAP4, CKB, CLIC1, CLIC4, CLTC, CLTCL1, CLUH, CMPK1, CNDP2, CNPY2, COL12A1, COL1A1, COL1A2, COL2A1, COL3A1, COL5A1, COL6A1, COL6A2, COL6A3, COPA, COPB1, COPB2, COPG1, COPZ1, CORO1A, CORO1C, CPNE1, CPNE3, CRK, CRTAP, CS, CSE1L, CSK, CSNK2A1, CSPG4, CTR9, CTSB, CTSD, CUTA, DAP3, DARS1, DBN1, DCAF1, DCK, DCN, DCTN1, DCTN2, DCTPP1, DDB1, DDX17, DDX18, DDX21, DDX27, DDX39A, DDX39B, DDX5, DEK, DHX15, DHX30, DHX36, DHX9, DIABLO, DKC1, DLD, DLST, DNAJB11, DNAJC8, DNPH1, DPP3, DPYSL2, DRG1, DUT, DYNC1H1, DYNC1I2, EBNA1BP2, ECH1, EEF1A1, EEF1A2, EEF1B2, EEF1D, EEF1G, EEF2, EFTUD2, EHD2, EIF2A, EIF2S1, EIF3A, EIF3B, EIF3C, EIF3CL, EIF3E, EIF3F, EIF3G, EIF3I, EIF3L, EIF4A1, EIF4A3, EIF4G1, EIF4G2, EIF5, EIF5A, EIF5A2, EIF5B, EIF6, ELAVL1, ELOB, EMG1, ENO1, ENO2, ENOPH1, EPHX1, EPRS1, ERO1A, ERP44, ESYT1, ETF1, EWSR1, EZR, FAF1, FARSB, FASN, FBLN1, FDPS, FEN1, FERMT3, FKBP10, FKBP4, FKBP5, FKBP9, FLNA, FLNB, FLNC, FN1, FSTL1, FTH1, FUBP1, G6PD, GANAB, GAPDH, GAR1, GARS1, GART, GBE1, GCLC, GDI1, GDI2, GGCT, GLO1, GLRX3, GLUD1, GMFB, GPALPP1, GPC1, GPI, GRWD1, GSN, GSPT1, GSS, GSTP1, GTF2I, H1-0, H1-1, H1-2, H1-5, H2AC1, H2AC4, H2AZ2, H2BC1, H2BC13, H2BC21, H2BC3, H3-4, H3C15, H4C1, HADHA, HARS1, HDGF, HDLBP, HEATR1, HEBP2, HEXB, HMGB1, HMGCS1, HMGN1, HNRNPA1, HNRNPA2B1, HNRNPA3, HNRNPAB, HNRNPC, HNRNPCL1, HNRNPD, HNRNPDL, HNRNPF, HNRNPH1, HNRNPH3, HNRNPK, HNRNPM, HNRNPR, HNRNPU, HNRNPUL1, HNRNPUL2, HPRT1, HSP90AA1, HSP90AB1, HSP90B1, HSPA1A, HSPA1L, HSPA2, HSPA4, HSPA5, HSPA8, HSPA9, HSPB1, HSPBP1, HSPD1, HSPG2, HSPH1, HTATSF1, HYOU1, IDE, IDH3A, IGBP1, IL18, ILF2, ILF3, IMPDH2, IPO5, IPO7, IQGAP1, IRGQ, ITGB1, IWS1, KARS1, KHSRP, KPNA2, KPNA3, KPNB1, KRR1, KTN1, KYNU, LAMB1, LAMC1, LAMP2, LARS1, LCP1, LDHA, LDHB, LEO1, LGALS1, LMNA, LMNB1, LMNB2, LRPPRC, LSM2, LSM6, LSM8, MACROH2A1, MACROH2A2, MAGOHB, MANBA, MAP1B, MAPRE1, MARCKS, MARS1, MCM2, MCM3, MCM4, MCM5, MCM6, MDH1, MDH2, ME2, MOV10, MRPL1, MRPL13, MRPL15, MRPL17, MRPL18, MRPL19, MRPL2, MRPL23, MRPL37, MRPL38, MRPL39, MRPL45, MRPL49, MRPS22, MRPS23, MRPS27, MRPS28, MRPS30, MRPS34, MRPS9, MSN, MVP, MXRA5, MYBBP1A, MYG1, MYH10, MYH9, MYL6, MYLK, MYO1C, MZB1, NAA15, NAA25, NACA, NAP1L1, NAP1L4, NARS1, NASP, NES, NEU1, NEXN, NFU1, NME1, NME2, NMT1, NMT2, NOC2L, NOLC1, NOP2, NPEPPS, NPM1, NRCAM, NSFL1C, NUCLEOLIN, NUDC, NUDT21, NUDT3, NUDT5, NUMA1, OLA1, OTUB1, P3H1, P3H3, P3H4, P4HA2, P4HB, PA2G4, PABPC1, PABPC3, PABPC4, PAF1, PAFAH1B2, PAFAH1B3, PAICS, PARP1, PARVA, PCNA, PDCD10, PDIA3, PDIA4, PDIA6, PELP1, PES1, PFAS, PFDN2, PFKP, PFN1, PFN2, PGAM1, PGAM2, PGD, PGLS, PHGDH, PLA2G4A, PLCG2, PLD3, PLEC, PLOD1, PLOD3, PLS1, PLS3, PMPCB, POP1, POR, PPA1, PPAT, PPIB, PPM1G, PPP1R7, PPP2R1A, PRDX1, PRDX3, PRDX4, PRKAR2A, PRKCSH, PRKDC, PRMT1, PRPF8, PRPSAP2, PSAP, PSAT1, PSMA1, PSMA2, PSMA3, PSMA4, PSMA5, PSMA6, PSMA7, PSMA8, PSMB1, PSMB3, PSMB4, PSMB6, PSMB7, PSMB8, PSMB9, PSMC1, PSMC3, PSMD1, PSMD11, PSMD12, PSMD13, PSMD14, PSMD3, PSMD6, PSMD7, PSME1, PSME2, PSME3, PSPH, PTBP1, PTBP3, PTCD3, PTGES3, PTMA, PTPN6, PUF60, PUM1, PURA, PUS1, PZP, RAB1A, RAB7A, RAD23A, RAD23B, RALY, RANBP1, RANBP6, RANGAP1, RARS1, RBBP4, RBBP7, RBM3, RBM8A, RBMXL2, RCN3, RDX, RMI2, RNPEP, RNPS1, RO60, RPA3, RPF2, RPL10A, RPL11, RPL12, RPL15, RPL18, RPL22, RPL23A, RPL26L1, RPL3, RPL31, RPL35A, RPL4, RPL5, RPL6, RPL7, RPL7A, RPL8, RPLP0, RPLP1, RPLP2, RPS15A, RPS18, RPS19, RPS2, RPS25, RPS27A, RPS3, RPS3A, RPS4X, RPS6, RPS7, RPS8, RPS9, RPSA, RRBP1, RRP12, RRP9, RRS1, RSL1D1, RUVBL1, RUVBL2, SAE1, SAP130, SARS2, SEPHS1, SEPTIN11, SEPTIN6, SEPTIN7, SERPINB1, SERPINB6, SERPINB9, SERPINC1, SERPINE1, SERPINH1, SET, SF3A1, SF3B1, SF3B3, SFN, SFPQ, SGTA, SH3BGRL3, SHMT1, SHMT2, SKP1, SLC1A5, SLC2A1, SLC3A2, SLIRP, SMS, SND1, SNRNP200, SNRNP70, SNRPA, SNRPA1, SNRPB, SNRPD1, SNRPD2, SNRPD3, SNRPE, SNRPG, SOD1, SPTAN1, SPTBN1, SRM, SRP14, SRP68, SRP72, SRP9, SRRT, SRSF1, SRSF11, SRSF2, SRSF3, SRSF4, SRSF5, SRSF6, SRSF7, SRSF8, SSB, SSBP1, SSRP1, ST13, STIP1, STRBP, SUB1, SUGT1, SUMO1, SUPT16H, SUPT5H, SWAP70, SYNCRIP, TALDO1, TBCA, TCL1A, TCP1, TEX10, TFG, TGM2, THBS1, TLN1, TLN2, TNC, TNPO1, TOP1, TP53I3, TPD52L2, TPI1, TPM1, TPM2, TPM3, TPM4, TPP1, TPP2, TPR, TPT1, TRIM21, TSN, TTLL12, TTLL3, TUBA1C, TUBA3C, TUBA4A, TUBB, TUBB1, TUBB4A, TUBB4B, TXN, TXNDC17, TXNDC5, TXNL1, TXNRD1, U2AF2, UBA1, UBA2, UBA6, UBE2K, UBTF, UCHL1, UGDH, UGGT1, UPF1, USP5, USP7, USP9X, VARS1, VASN, VAT1, VBP1, VCL, VCP, VIM, VPS35, WARS1, WDR18, XPNPEP1, XPO1, XPOT, XRCC5, XRCC6, YARS1, YBX1, YBX3, YWHAB, YWHAE, YWHAG, YWHAH, YWHAQ, YWHAZ, ZPR1
